Paper: PMC11550736
Source: Rummagene, which extracts columns of genes from supplementary tables. Genes are given as human symbols even where the study used another organism, and not in the table's order.

Column: main.nxml-Table-Human
Genes (31): ABCA1, ALDOC, ATF3, BIRC5, CDH3, FOS, GABBR1, GUCA2B, HBEGF, IFIT1, IFIT3, IKZF3, IL21R, IRF7, MX1, NHERF4, NOTCH4, NR1D1, NR4A2, OAS2, P2RY4, PNP, PSMB9, SLC6A7, SOAT2, TAP1, TLCD2, TRIM15, TRIM31, TRIM40, XDH
